Paper: PMC12246379
Source: Rummagene, which extracts columns of genes from supplementary tables. Genes are given as human symbols even where the study used another organism, and not in the table's order.

Column: v2.xml-Table_2-Gene
Genes (20): ATP4A DENND2C FOXK1 GNE KCNV1 KIF21A LAMA5 NLRP6 NOTCH1 P3H2 PRPF18 SFRP1 SHISA9 SLC4A2 SOAT2 TADA1 TENM2 THSD4 UNC5B WIPI2
